Paper: PMC8379260
Source: Rummagene, which extracts columns of genes from supplementary tables. Genes are given as human symbols even where the study used another organism, and not in the table's order.

Column: 41467_2021_25367_MOESM4_ESM.xlsx-Fig_6e-Unnamed_0
Genes (9): CCL2, CXCL10, CXCL16, FAS, IL6, STAT1, TET2, TNF, TNFRSF10B
